Source: Rummagene, which extracts columns of genes from supplementary tables. Genes are given as human symbols even where the study used another organism, and not in the table's order.

Genes (17): TNFSF10, IL18, IL1B, IL7, CXCL10, IL17A, HGF, IL5, IL10, CCL2, MIF, CXCL9, CCL27, IL13, ICAM1, VEGFA, KITLG
Column: 41398_2021_1400_MOESM1_ESM.docx-1-Table_S2_Results_of_secondary_IVW_MR_analyses_of_the_associations_between_cytokines_and_growth_factors_with_Alzheimer_s_disease_and_hippocampal_volume_1
Caption: molecules at an effect size (odds ratio [OR]) of 1.10 or 0.90 (Supplementary Table **S1**)  Circulating biomarkers of immunity and inflammation and risk of Alzheimer’s disease and hippocampal volume: A mendelian randomization study

Paper: PMC8129147
